Paper: PMC8566572
Source: Rummagene, which extracts columns of genes from supplementary tables. Genes are given as human symbols even where the study used another organism, and not in the table's order.

Column: 41467_2021_26749_MOESM4_ESM.xlsx-Fig_1d-Unnamed_3; 41467_2021_26749_MOESM4_ESM.xlsx-Fig_1d-Unnamed_12; 41467_2021_26749_MOESM4_ESM.xlsx-Fig_1d-Unnamed_21; 41467_2021_26749_MOESM4_ESM.xlsx-Fig_1d-Unnamed_30; 41467_2021_26749_MOESM4_ESM.xlsx-Fig_1d-Unnamed_40
Genes (5): C5, F2, C3, C4A, C2
